Gene lists read by software from the paper's tables and supplementary files (Rummagene). Names were converted to human gene symbols, whatever the organism studied; row order is not kept.

Genes (370): MBD5, MAFB, PIK3CD, KCNA1, STAT3, MAPT, KMT2A, KIF21A, QRICH1, GSN, SLC2A2, KCNH2, ZNF292, IRF6, FOXC1, SGCE, COMP, BMP2, LRRK2, PKD1, DYRK1A, RB1, SLC25A24, HSPB8, DSG1, MORC2, HBB, IFIH1, MYH9, CAMK2B, PRPF31, RAF1, NF2, PSEN1, GJB6, TFAP2A, MED13L, KCNC1, KRAS, RIT1, COL1A1, CACNA1S, TTR, GATA2, SIX1, KIF5C, PTCH1, CBL, SMAD4, UMOD, SLC2A1, KMT2B, TGFB1, CACNA1A, VAPB, TSC2, APP, GABBR2, EGR2, STAT1, PAX2, GLMN, RBM20, TNNI3, KCNB1, GNAS, GBA1, SMARCA2, TPM2, DNM2, SPTLC1, TWIST1, SCN8A, FOXP2, SCN9A, PRKCG, ZMYND11, CHEK2, TCF4, DHX30, SOX9, RAD50, LIM2, TSC1, EZH2, SIN3A, CHAMP1, SPTB, FGFR1, THRB, GRIN2A, SOS2, SAMD9, POGZ, CXCR4, ATM, COL4A1, FGF23, COL6A1, KCNT1, AKT3, SCN5A, CDH1, EXT2, TNNI2, TEK, TPM1, KCNA2, NAA15, TNNT2, PROS1, KCNC3, LDLR, SERPING1, PPP1CB, RET, SETD5, HNF1A, TPM3, GFAP, REEP1, ADNP, HMBS, PROM1, SDHD, CACNA1C, GNAO1, CSF1R, GJA8, SOX5, ZEB2, PALB2, ACVR1, BAP1, KIF11, SDHC, ABCC8, TCF12, PACS1, HNF4A, SOS1, PKD2, DES, GUCA1A, BRIP1, RAC3, CHD8, APOB, EYA1, BAG3, C8B, TRPV4, FGF12, PTPN11, ATP1A2, MSH6, PIEZO2, PAX3, PRSS23, LMNA, SOX2, KCNQ3, SOD1, DNM1, PRKAG2, DEPDC5, F12, SETBP1, RUNX2, EXT1, GLRA1, DNM1L, ANKRD11, ARID1B, KCNQ2, MEF2C, NOTCH3, SLC6A1, PROC, GLUD1, IMPG2, ALPL, COL4A4, MC4R, MLH1, DYNC1H1, BARD1, WASF1, PCSK9, IMPDH1, FBN2, TARDBP, TWIST2, CLCN2, MEN1, YWHAG, DSP, WFS1, PAX6, KRT9, KLHL7, COL2A1, PDE6B, DIAPH1, KCND3, KRT16, PDGFRB, GNAT1, KCNK9, OPTN, PHIP, IRF2BPL, DICER1, COL11A1, SHOC2, KIF1A, CACNA1G, EFTUD2, SH3BP2, KCNQ4, VHL, GCK, KMT2D, SRCAP, EEF1A2, MYOC, ASXL1, SATB2, MITF, KRT5, NIPBL, TBK1, HBA1, ACVRL1, CASR, FBN1, AUTS2, BRAF, KRIT1, GABRG2, PIK3R2, CDKN2A, GJB2, DHDDS, NKX2-5, KCNJ2, PPP2R5D, WNK1, KCNQ1, PSEN2, DNAJB6, GLI3, NALCN, APC, ACTG2, BRCA2, SLC4A1, PAFAH1B1, NRAS, EHMT1, EP300, KRT1, STXBP1, RUNX1, PMS2, MTOR, BMPR2, CLTC, BRCA1, COL3A1, CTNNB1, COL5A1, STK11, SCN2A, OPA1, TNFRSF1A, EBF3, FGFR3, MSH2, MYH3, TP53, MPZ, CAPN5, GRN, FGFR2, HIVEP2, MAP2K2, COL1A2, PRSS1, WAC, PARN, ATP1A3, CHD7, PSTPIP1, TUBA1A, ACTA1, MFN2, STIM1, KANSL1, SPAST, CPOX, SCN4A, ADCY5, APOA5, CHRNA4, ALPK1, COCH, LGI1, NFIB, PRR12, NOTCH2, UFSP2, RAD51C, PTEN, FOXP1, LHCGR, ELN, RYR2, RHO, PKP2, CIC, FOXG1, TCOF1, MYH7, SYNGAP1, TBX3, PRNP, RYR1, RPE65, COPA, SON, LMX1B, GDAP1, ACTB, TGFBR2, TBX5, PIK3CA, ELANE, KIT, CAV3, JAG1, PRPH2, GRIN2B, ABL1, HRAS, RPS19, KIF5A, FLNC, CTCF, ANK1, ENG, MYBPC3, TRPS1, CRYGD, SDHB, HSPB1, MYO3A, SERPINC1, TGFBI, NSD1, CREBBP, MAP2K1, ALX4, ASXL3, COG4, TUBB4A, MAF, BMPR1A, SALL1, NF1
Column: Supplementary_material-Suppl.2-s2.xlsx-Table_S3_AD_transmission-Unnamed_4

Genes (479): NALCN, ATP7B, ETFA, COQ4, TMEM237, ALDOB, ITGA2B, NMNAT1, PCNT, SLC26A4, OCA2, BBS10, NPHS2, SLC3A1, MPZL2, SGSH, LIPA, SLC24A1, AGXT, CYP11B2, ZFYVE26, CSTB, SDHA, DNAJB2, ERCC4, TYR, ADSL, FANCC, NDUFS1, PANK2, ADAMTS2, PTS, PSAP, SLC19A2, ABCG8, LRTOMT, ATP2A1, MTRR, TBCD, MVK, RP1, CWF19L1, OTOF, SLC29A3, ALDH18A1, MARVELD2, HSD17B3, HFE, HPS1, USH1C, RPGRIP1, DPYS, DNAH5, CPS1, PLA2G6, DBT, VMA22, OTOG, MMAA, COX10, CNGB3, ATM, CNGA3, ASPM, COLQ, GBA2, POLG, MEFV, CHAT, GNE, CERKL, DOCK8, ABCG5, AFG2A, ERCC3, RAPSN, TH, VRK1, WRN, APOA5, SLC2A2, PEX7, PLCE1, PYGM, HESX1, GCDH, SCN4A, SGCG, DNAI1, FANCA, POMGNT1, HMGCL, SPG11, HPS3, GFPT1, SPR, HAAO, ETHE1, FGG, CLCNKB, TBX19, FANCD2, LAMA1, AGPAT2, PEX6, PAH, PROP1, MFSD8, SDR9C7, FXN, RAB3GAP1, TPO, VARS2, DEGS1, PC, MAN2B1, ARSA, GFER, KIAA0586, PHKB, VPS13A, RSPH1, MECR, OAT, ARG1, FBP1, ANTXR2, DOK7, MCOLN1, POLR3B, POR, DHCR7, RDH11, FTCD, BBS7, PYROXD1, TULP1, AAAS, CLN5, LOXHD1, NCF1, ASL, UBA5, ITGB3, ABCA3, TCIRG1, OTUD6B, NPC2, MAT1A, SLC22A5, SLC5A5, UROS, IGHMBP2, ECM1, TECPR2, SLC25A13, GLB1, MYO15A, POLR3A, BBS1, OPA3, FLNB, PKHD1, SMARCAL1, FOXN1, MKKS, ANKLE2, KPTN, SLC12A6, PTPRQ, NPHS1, MMACHC, FIG4, FANCE, GRN, SLC22A12, NEB, GALK1, PRF1, MC2R, MERTK, HGSNAT, ANO5, SGCB, LAMC2, KERA, PIGG, STAT1, KLHL40, CNGB1, IL7R, PCCA, GNPTG, SERAC1, LMOD3, ALS2, AIPL1, COL27A1, CAPN3, HEXA, ALOX12B, TTPA, DGKE, GALC, FMO3, CYP21A2, GFM1, ALOXE3, AIRE, SLC52A2, PEX3, GUSB, CYP7B1, SURF1, NDUFS4, CD40, NGLY1, PEX26, ABCC2, CFTR, MUTYH, AGK, DYSF, KIF7, ACADVL, TK2, F13A1, HSD17B4, CTSA, AMT, PCCB, CLN6, DLL3, PRX, ITGB4, TMEM67, CRB1, MMAB, B4GALNT1, PAPSS2, SUMF1, GYS2, SGCA, MPL, PDE6A, AP4S1, WNK1, PMM2, BCS1L, PCDH15, DUOX2, RLBP1, SDCCAG8, VHL, RDH5, PEX13, MYO7A, CDH23, PDHX, GP9, MME, PPT1, HLCS, NEU1, CNGA1, ABCC8, SERPINF1, ARSB, FAM161A, RDH12, ARL6, GAA, CD36, AGL, GALT, CYP11B1, NPC1, MTHFR, USP53, BCKDHB, TMPRSS3, GHRHR, RAG2, CDH3, AUH, DONSON, NUP107, GSS, NBN, CLN8, IQCB1, TANGO2, DYNC2H1, SACS, ERCC2, TGM1, SMPD1, HBB, POMT1, BTD, ACAD9, MRAP, TNFRSF13B, HGD, POLR1C, GJB2, SLC7A7, CPT1A, ERCC6, NPHP1, MAN1B1, COL7A1, QDPR, AP4M1, SBDS, ASCC1, DNAH11, SLC25A20, SLC37A4, ERCC8, MLC1, GDAP1, AGA, ITGB2, CTC1, PEX10, CYP1B1, CYP4V2, F12, BLM, FUCA1, RAG1, GBA1, CLN3, EIF2B5, PHGDH, FANCG, MCCC2, ABCA4, AHI1, ADA, SPATA7, CC2D1A, CBS, HPS4, ABAT, C8B, GBE1, KCNJ1, ECHS1, SLC12A1, MTFMT, PYGL, ABCB11, BBS12, TPK1, DBH, B4GALT7, RARS2, SLC12A3, SLC6A19, SERPINA1, RPE65, CEP290, ALDH3A2, NCF2, XPC, TBCK, ABCC6, CYB5R3, LCA5, OTOGL, C7, FAH, SLC5A1, AICDA, VDR, KIAA0753, WFS1, TRAPPC9, GNPTAB, ASAH1, ACADM, CDHR1, SYNE1, FBXL4, ZBTB24, ECEL1, ALDH5A1, HEXB, SLC26A2, ACAT1, SLC17A5, IVD, CLDN16, GAMT, STAR, CCDC39, STAC3, SLC25A15, EVC, BEST1, GALNS, COQ9, MOCS1, DLD, EDNRB, JAGN1, BCKDHA, PEX5, MCCC1, BOLA3, PIEZO2, BRCA2, FRAS1, HADHA, COL17A1, PLOD1, VPS13B, SLC34A3, XPA, ACTA1, ATF6, NPHP4, MRPS22, TPP1, SLC26A3, PEX1, IFT140, SPG7, CYBA, ALG6, PEPD, SRD5A3, RECQL4, EYS, IFT27, SPINK5, SH3TC2, TMC1, APTX, CYP17A1, MTR, DHDDS, BBS2, TTC7A, HPD, LPL, FKRP, SLC4A11, LAMA2, ASNS, SAG, CTSK, EPM2A, AIMP1, GALNT3, CYP27A1, LRPPRC, F11, G6PC3, HSPG2, IDUA, IL12RB1, TECTA, EVC2, TRAPPC11, DNAJC6, CPT2, DNAJC30, RAB27A, USH2A, ALMS1, CTNS, LAMB3, PDE6B, CYP27B1, RFXANK, POC1B
Column: Supplementary_material-Suppl.2-s2.xlsx-Table_S4_AR_transmission-Unnamed_4

Paper: PMC12245139
